Paper: PMC11971054
Source: Rummagene, which extracts columns of genes from supplementary tables. Genes are given as human symbols even where the study used another organism, and not in the table's order.

Column: 277_2024_6107_MOESM2_ESM.docx-0-ABL1
Genes (8): CALR, DNMT3A, GNB1, KRAS, PIGA, SBDS, SRSF2, UBA1

Column: 277_2024_6107_MOESM2_ESM.docx-0-ARID2
Genes (7): CBL, ETNK1, IDH1, MPL, SETBP1, STAG2, WT1

Column: 277_2024_6107_MOESM2_ESM.docx-0-ASXL1
Genes (8): CDC25C, ETV6, IDH2, MYC, PRPF8, SETD2, STAT3, ZBTB7A

Column: 277_2024_6107_MOESM2_ESM.docx-0-ASXL2
Genes (8): CEBPA, EZH2, JAK2, NF1, PTPN11, SF1, TET1, ZRSR2

Column: 277_2024_6107_MOESM2_ESM.docx-0-BCOR
Genes (7): CSF3R, FLT3, JAK3, NPM1, RUNX1, SF3B1, TET2

Column: 277_2024_6107_MOESM2_ESM.docx-0-BCORL1
Genes (7): CSNK1A1, GATA2, KDM6A, NRAS, SAMD9, SH2B3, TP53

Column: 277_2024_6107_MOESM2_ESM.docx-0-BRAF
Genes (7): DDX41, GNAS, KIT, PHF6, SAMD9L, SMC3, U2AF1
